Gene lists read by software from the paper's tables and supplementary files (Rummagene). Names were converted to human gene symbols, whatever the organism studied; row order is not kept.

Genes (125): WASHC2C, PAK1, SLC39A6, CCN2, CRTAP, HERC4, PAICS, CXCL8, CLEC1B, ST6GALNAC2, BAMBI, GMCL1, PCGF1, TMED9, ACKR2, XKR8, STRN4, SWSAP1, PNN, CHKA, MPZL1, RETREG3, MCM2, LAMP2, NTNG2, ZNF627, SIVA1, ERBIN, HLA-DQB1, IFT52, WDR74, IDNK, SNRK, FCMR, CSDE1, RANBP10, RABL2A, SRD5A1, CARD8, CCNB1, EPS8L3, DLD, HMMR, CD27, RPAP1, IL2RB, GPR6, TRMT10B, RIPOR3, TOM1L2, FAM133B, PKIG, SEMA4F, C11orf52, WRAP53, TFPT, NLGN2, ZFAND5, FASLG, RNF34, LRP1, HOXC4, SNX22, URI1, TRIM65, PPP2R5C, ESS2, UBE3A, YWHAQ, VPS13D, OR1G1, CLEC11A, SNX15, GATD1, DCTN5, PSMD2, SPARC, LPCAT2, PRKCB, SYNGR3, DYRK3, WDR37, DNTTIP1, ASGR2, GATA3, TC2N, FAM50A, CACYBP, NEK2, USP48, CPA3, SLC25A3, ANKRD13D, GALNT14, APP, COX16, CRY2, INSIG1, PADI4, TMEM87B, TLR2, PDE4DIP, SYK, PTX3, FUZ, ITPR3, ADGRE2, BICRA, VENTX, CRYL1, MACROD2, APOL6, TSPO, CASC3, FAM219B, LILRB1, MTA3, PLAGL1, NAPSA, LIMK2, SLA, OIP5, RPS6KA1, BCR, NUBP2
Column: mmc4.xlsx-Module_gene_list-V38

Genes (128): FBXO11, PAQR9, CTSW, CD300C, ATRN, HNRNPDL, GALE, JAG1, SAFB, PLAAT4, ACSL3, NOC3L, SESTD1, APEH, GLCCI1, CSTF3, STK16, PHF1, OGN, CYB5R2, EBF1, UBR1, CTSH, NEDD9, MSRB2, ZNF394, SLC11A1, KRTAP19-6, MUC13, GSN, JAK2, NCK1, S100A12, TXLNA, LAT, LILRB1, MTX3, RCN1, TMEM86B, PTTG1, NLRP12, BTBD3, GRK5, SLC22A17, PIAS3, NAA40, GKAP1, SOCS1, TMEM126B, CYP27A1, DNTTIP2, GPR20, TMEM176A, HLA-DOB, ORM1, PIAS4, RBBP6, TMEM176B, GASK1B, SMC4, CDK2, SERINC1, YME1L1, CSPG4, DMTF1, LTBP1, ZER1, HTT, POLA1, LHFPL2, LPXN, DHX40, DNASE1L3, NDUFA1, RAB37, PPP1R8, ST8SIA1, CAPN12, RAN, BRMS1, TXK, TMEM11, MFAP1, RBIS, OCEL1, PPIH, IDS, FCER1A, XPR1, CAD, UNG, PHF20L1, GCNA, HHEX, PITHD1, EID3, CYP19A1, SNX6, CCAR2, BCDIN3D, DEFB123, GSR, TLR1, RLN2, TBX19, CCNE2, IL13RA2, FGL2, HOPX, SCP2, DHRS9, HMOX1, GCLC, ZNF138, ANKRD36B, PATJ, LBR, CENPI, JADE1, SYTL4, GRB10, PRP4K, TRAPPC2L, SLC35H1, C6orf89, CRTAM, NNT, SLC2A5
Column: mmc4.xlsx-Module_gene_list-V39

Genes (116): TACSTD2, GLYATL2, BCAS2, PNOC, PLXDC2, ZNF148, CCNG1, SERGEF, FOXD4L1, MKNK2, RBM4, NFKBIZ, TDRD7, KIT, BST1, IFI30, ELMO1, DENND3, GALNS, CTLA4, ANKRD39, ARHGEF7, HDAC8, LGALS3, MRPL17, H2AJ, AGPAT3, HIPK1, TP63, ALKAL2, SGMS2, MRPS18B, LGALS3BP, GPN2, CHTF18, MGAM, HTATIP2, MME, VAMP4, LGALS4, DNPEP, COL7A1, MRE11, RAB3IL1, REL, SKP2, NME1-NME2, GNG7, ZNF561, DDI2, SBF1, DHX8, MTRES1, RPUSD2, HLA-E, CSNK1G2, SLC16A10, TRADD, ENDOD1, ADRB2, SNRPD2, MMP9, RPL3, IRX1, KCNMB3, HERC4, NCEH1, H3C6, DNAJC17, TAOK2, XCR1, SYT2, PGAM4, RAB21, CEP170, SMOX, DENND1A, ITK, EXO1, CHPT1, EXOSC4, FES, COL1A2, ITGB7, P2RY13, CD96, ADAP2, OLIG1, NAAA, KCMF1, WDR91, SAP18, UROS, PLEKHG3, LST1, FLT3LG, DNAJC4, TLR2, GPT2, LIME1, FCN3, IFT25, CENPA, ANKRD46, DCUN1D1, FHIT, RCCD1, KLF8, ETS2, TSEN54, CILK1, CENPH, LPP, CSF3R, TRIM73, ZNF346
Column: mmc4.xlsx-Module_gene_list-V40

Genes (116): CYB5A, ABCB1, TTI2, PIM3, DISC1, C3AR1, TRIM26, PPARD, RNASE4, PRIM1, TIMD4, RNF121, EIF4G2, PBDC1, GALNT6, C6orf120, YWHAB, DAPK2, TNS1, SRPRB, CUL4B, PRF1, SUCNR1, ANGPTL2, NCOR2, KMT2A, TRIM14, LCP2, THUMPD3, ADAMTSL4, TOMM5, SLC19A1, CCNB2, IL18RAP, CDC42EP4, HMGCL, EDEM2, LGR6, NSUN3, MOCS2, HINT3, PIP5K1B, BNIP1, SH2D1A, RGL1, PTDSS2, CDA, GLB1L, PYGB, DNASE2, EDRF1, PTPRK, SH3GLB1, DNAJC30, SDC2, USPL1, FCRL3, CHKB, POGLUT1, PCMTD2, UEVLD, ANPEP, SLC25A35, RBP7, BCAT2, UBA3, TRANK1, PLA2G6, TRIOBP, KIR2DL3, MAGOH, CD2, MAMLD1, TIMELESS, ABHD8, DNAJC28, C1QB, BTN3A2, CENPF, SFMBT2, ARCN1, ADAM28, GZMB, GET4, VSIR, RALBP1, DHX15, CERKL, TMED8, OR4C13, LSM5, MRPL37, PTPRN2, PGM3, COLEC12, KLHL7, MEGF9, TMEM204, CCDC88A, SHOX2, RSBN1L, PPARGC1B, OAF, POLR2J3, ROBO2, DR1, STYXL1, CTSS, STMN1, SAMHD1, DCUN1D4, SF3A1, ADA2, RBM25, S100A8, SCO2
Column: mmc4.xlsx-Module_gene_list-V41

Genes (118): PGAM4, BBS7, ZRANB1, PDK2, PITPNA, ZNF224, PHTF1, CTSS, PROK2, RPA2, RBM5, MED21, TMEM51, STOM, CTBP1, CAPG, DOCK9, NFKBIA, KLF1, RETREG2, ABHD3, ANKRD16, FCRL6, DUSP8, CACNA2D3, CCN2, SHC1, BARD1, FZD2, PECAM1, MEGF8, NCSTN, KLRK1, DBNL, STOML1, ZNF594, DDX6, G3BP1, CTNS, OMA1, FAM241B, KIFC3, FA2H, ADORA3, TTK, RNF150, UQCC2, NIF3L1, CCNH, RIGI, TUT4, RAB2B, LATS2, POLM, GADD45G, CEP57, COL1A1, ELP2, BCAT1, KIF23, TMEM71, KIF3B, CSRP2, TVP23C, TDRD1, IVNS1ABP, PRMT3, STAT6, PRKCQ, SLC6A6, RFNG, GAPVD1, LGR4, JOSD2, USP53, ARL4C, NRXN3, TAPBP, LDLRAP1, SLIRP, HS1BP3, MTMR14, PEX26, KCTD17, MYO1B, RIDA, KLC3, GSTO2, TLR4, DIS3, JAG1, FANCG, CASP2, TMTC1, CCT7, TATDN2, KIR2DL2, VNN1, CD19, NUP62, DDX59, CUTC, INPPL1, KIF11, NFATC2IP, CCNB1, P2RY2, IMPG2, RNF138, NKG7, H4C3, MDK, FLNA, GSDMD, ALOX5, NDUFAF7, PABIR3, TMOD1
Column: mmc4.xlsx-Module_gene_list-V42

Genes (121): LAMP2, GPR6, BBC3, KATNB1, KCNJ15, TSR3, MNAT1, SRSF2, OSTM1, MRPL55, FRMD8, TSC22D1, SFXN3, BORCS7, FKBP4, XKR6, RBMX2, CDC20, WNK1, ARK2N, NT5C3A, DLG5, ZRANB2, HIVEP2, PHIP, ARMCX1, EMILIN2, RPL26L1, SLAIN1, CBX3, KIR2DL1, RSRC1, BAZ2A, FREM2, TOR1AIP2, IGLL5, SOX12, BNIPL, TCP1, PPFIA1, NABP2, ZMAT5, PLTP, PFKFB4, SH3GLB2, TIMM17B, TARBP2, PNMA3, ZDHHC18, LRRC8C, PLIN4, CNOT7, NSFL1C, LRRC25, GM2A, ATP8B2, SLC7A5, DXO, IGFL2, ATXN3, RPS24, GRM2, ERAP1, MS4A4A, ARF5, SLC46A2, TNFAIP6, SLX9, YAE1, PTTG1, GIMAP6, DENND1A, CSK, TRA2B, TMEM255B, ZSWIM8, ACSL5, TGFBI, ESPN, PRPS2, PDK4, SUOX, VPS41, GBA2, DCBLD1, HNRNPC, RTL6, CAPRIN2, ZNF423, TYMS, SNU13, CD3E, C3orf62, RGL2, MRPL23, RCBTB2, MICALL1, EFHD1, RPSA, VDAC2, SLC25A24, TLR5, VPS29, E2F2, ZNF177, BZW1, NOD2, KIAA0513, SNX12, DUSP3, SETBP1, IL21R, PPM1B, CR2, GNA12, MME, MUC1, C9orf72, SUCNR1, CALHM6, CD96
Column: mmc4.xlsx-Module_gene_list-V43

Genes (122): ELP6, KISS1R, CREB3L2, MRTFB, CPEB4, LNPK, RANBP3, PELI1, DACH1, URB2, COL6A2, PXMP2, IDO1, YIF1A, RNASET2, HHLA2, ATP8B4, ADAM17, CCDC91, HPSE, WDHD1, ECHDC2, EGFR, PTPN22, PCYT1A, SARAF, TMEM51, SLC1A5, TAL1, BRMS1, PFKFB2, DEPP1, E2F1, SMPD1, PSG3, NARS1, MTRF1L, GUSB, CHEK1, PREB, COP1, KDM5C, RIOK2, MKNK1, VNN2, TNFRSF13C, CLCN6, MAPK13, KLF6, TPI1, APEX1, APOBR, LAMP1, TOMM7, PEF1, ASGR1, SPINT2, MYBL2, FLCN, FOS, GIMAP7, LILRA6, ACP3, HECTD2, LCK, BST1, NR2C1, PAX5, PSMC4, CTRC, R3HDM4, GZMM, ASPRV1, TLR5, CYTIP, IRAK2, CD1A, RTN4IP1, SFXN1, EIF4ENIF1, NLRP7, C1orf56, SYTL2, GPAM, BEND2, NFKBIZ, WTAP, MAP2K6, PITPNC1, MRPS15, FAM107B, SPG21, MYL6B, ECD, HOOK1, SNX29, TAB1, OR5P3, AIFM1, MACROH2A1, ZDHHC16, USP1, PARPBP, CLIC4, CDK1, SUPV3L1, OGA, ABHD4, IKZF5, GTF2B, ACAP1, RAB11FIP1, MSH6, RAB15, PPFIA1, BEX3, SGK3, APOO, REXO2, LZIC, TRPC1, HHIP
Column: mmc4.xlsx-Module_gene_list-V44

Genes (117): BCL6, TRAM2, MMP2, E2F5, CCDC126, CLEC2D, SLC9A1, NR1I2, MT2A, MOB1B, TMEM161B, CD58, CLCF1, KCNQ1, MED27, CHSY1, IDH3B, CLIC2, CDC23, EMC2, EIF1, NCMAP, VPS36, TTLL5, HSD17B7, TMEM40, F5, MC1R, ING1, TLR8, CMIP, MAN1A2, ERF, MFAP4, SLF1, DAZAP2, ALDH6A1, SPATA2L, IRF9, CTNNAL1, SLC22A4, POGK, POLR2K, GZMH, SLC38A6, CHCHD4, CNOT3, TAF2, SLAMF7, HOXB2, ITGAV, SUV39H2, ATP5MC2, CHST2, PLK4, AKAP8, TAS2R7, TRMT1L, XKR6, GATA3, PTP4A3, LRRC26, ERGIC3, PBX1, EDAR, TGFA, PLEKHG4, PARVG, TFCP2L1, RNASEH2A, TNFRSF8, ZNF292, C5orf24, RSU1, CORO1A, ARHGAP25, ZDHHC17, ST3GAL6, DCTN4, DDX5, VPS16, MANSC1, IER3IP1, ITGAX, FGF13, CPT1A, IMMT, MAPK14, PDCD6IP, BCCIP, ZACN, KCTD12, ARMH3, TMSB15A, ADGRF5, DHRS4L2, UBE2Z, PRNP, EPHB6, GZMA, GLMN, BASP1, CARD11, LGALS1, MED22, EEF1B2, TPM2, PSMC6, SORT1, NLRP3, RPL38, MCAT, KCNJ2, RPAP2, CLTC, CRLS1, LAT2
Column: mmc4.xlsx-Module_gene_list-V45

Genes (124): HVCN1, ZCCHC2, ATF7IP, MEF2B, IL4R, TYROBP, FOXA3, LAS1L, APRT, NLRX1, SNX18, STX8, LAMTOR2, WDR4, LCE1F, SH2D2A, NDUFA11, CENPA, IGF1R, RAB8B, REC8, TOP2B, PTMA, YIPF6, PLEKHG1, KLRK1, SLC16A7, DDX31, METTL3, EXOC2, FCGR2A, TMEM47, ZNF763, MED16, BUB1, KMT2D, CC2D1B, LIMA1, SLAMF7, ALKBH1, AOAH, SGSM1, IL7R, ATP11C, ZSWIM4, SNU13, VCPKMT, CAST, LMNB2, ZNF266, TUBB8, COXFA4, LENG8, CEMIP2, POMGNT2, TNNI2, POGLUT1, CDC20, ITK, CISD2, PDCD2, BRI3BP, SLC8A3, TSNAX, PFN2, SEC22C, IRF4, HBQ1, C19orf12, MCL1, ARFIP1, SPAG7, USP21, BAG6, AP1M1, PAPOLG, SLC38A6, ZP3, ITPRIPL2, ARRDC1, PADI4, ACSL5, CARD11, CD3E, RAB1B, TMED3, MAP3K20, ARMCX3, CENPN, EIF2S2, DYNLRB1, SMPDL3A, LTF, EXOC6, BACH1, H2BC12, KLF4, ZNF785, TAPBP, NUP133, GBP6, PDE6G, PTGR3, MCTP1, PROCA1, SELL, GNG10, BASP1, ZMYND8, ZKSCAN8, OAT, CYP20A1, C11orf58, DRAM2, PVRIG, PRDM5, ASAP1, SMUG1, CYSTM1, VPS16, STEAP4, SYNJ1, ZNF350, C11orf71
Column: mmc4.xlsx-Module_gene_list-V46

Genes (115): PNPLA1, HSD17B12, MORC2, PUDP, ASB7, ELF2, SLAMF7, UBR4, ITFG1, ZNF563, MAP3K6, NDUFAF3, IARS2, NOTCH1, CASP8, CLEC4E, BRAF, SLC7A6, CAPN15, INPP5A, RHOU, MUC6, DGKD, PTCD1, ERO1B, FUT4, TRIM9, NSG1, HINT1, ORC5, BRD9, CDK1, RPS13, ZNF239, ZSWIM1, EVI2A, NDUFB9, MLKL, FOLR2, ENG, LST1, SLU7, RFC3, SFT2D2, ZFHX3, TREM1, MED8, SERPINA1, PAK1, GUK1, EIF2B3, FAM3C, NOXA1, ASAP2, ITPKC, BRWD1, ADGRG5, USP8, PRAM1, GTF2E2, FPR2, CTNNA1, NRXN3, MIGA1, LIN37, IGSF9B, RHOB, SLC39A8, RPUSD1, PTRH2, KRABD3, PPP2R5E, PPP1R13B, MED26, MEI1, LCK, MADD, CDK7, NHLH1, RNF213, SASS6, HLA-DRB1, DBR1, KLHL28, ANLN, HIP1R, SULT1A2, NFKBID, TNFSF12, PRPF40A, MCEMP1, TIMP2, UBE2Z, ZNF341, RPL8, ZSCAN29, AP2S1, TOLLIP, FCER2, AKIRIN1, GZMM, PIH1D1, ERCC8, NLRC4, CD3D, SCN3A, PDE7B, NBPF3, CDC25C, LNPEP, RGS2, STAT2, IRAK1, TNFRSF1B, ITPRIPL2
Column: mmc4.xlsx-Module_gene_list-V47

Genes (115): MBOAT7, HECTD1, MICA, DSC1, FFAR3, KDM2B, ASPHD2, SRSF10, VPS50, RPL6, TMOD3, KCTD12, SPAG5, EHHADH, TMEM154, SNU13, PRPF40A, ARMC8, PLPPR2, KCNJ5, GCSAM, SNRNP25, ALOX15, STING1, SRSF7, CALML4, DOCK10, IKBKG, TCEAL3, COMMD2, TSPAN4, TRA, H1-3, MED18, MFSD1, PLA2G4B, ST13, ACSL1, INSL3, SH3BP1, CDK2, SETD4, RPS15A, LCAT, ERGIC2, GOLM2, ZFP90, NPL, ARL11, RPL14, CEP20, SEL1L, TRIP13, AKT2, GSTP1, GOLGA1, RBM47, CALHM6, GLUL, CD3E, RNF130, TACC1, STX10, VPREB1, MERTK, SBDS, RPL7L1, NPY1R, PARVB, BTAF1, CYC1, SLC2A14, DRC3, CTBP2, MRPL36, TIMM10, ZNF132, ZDHHC12, RHEX, CALCRL, NUBPL, MIMS2, ZNF699, THRAP3, GLT1D1, ACD, CTDP1, SLC27A2, HMGN5, FLVCR1, FUT3, RAB35, HAVCR2, MFHAS1, CDC25A, RPUSD3, SRGAP1, TMEM143, DERL3, PRPF38A, ZCCHC17, PLEKHB2, DDX10, UTP6, OSBPL7, CHUK, NHP2, GZMA, ARID4A, ASPSCR1, PKIG, CD28, SIGLEC5, ISG20, KRT73
Column: mmc4.xlsx-Module_gene_list-V48

Genes (105): NPC1, TTYH3, CALD1, STRBP, PSPC1, PCSK7, CLDN23, PLPPR4, ARSD, DLGAP5, BTBD7, PGGT1B, ELL, MAP4K3, MAP3K1, TOP1, INSIG2, GID8, RBPJ, DUSP6, TAF1A, VCF2, CKB, MTR, FCRL2, MCOLN1, CPEB3, ATG4D, CD93, GZMB, SH3PXD2B, OTUD4, RALY, HDAC7, EPC2, UXS1, ITPR2, HLA-DOA, PARP6, PARP1, GALNT2, ATXN7L2, BCL2, TVP23B, RPGRIP1, SRPK2, GNPDA1, APBA2, TARP, RNF6, PAK1, DRC4, TOPORS, DICER1, NEU4, AAAS, SLC6A9, CD24, NOL6, ZNF655, CERS2, XRCC5, PARP12, BET1, GCSAML, CCDC25, NOP56, QPRT, ZNF613, CACNA1E, CDKL1, RANGRF, SLAMF1, ZNF700, TNFSF13, MBIP, TNPO1, TSPAN17, SGO2, SGK1, PRSS50, ZNF691, TUBGCP6, MICB, ACP3, ERV3-1, EIF3I, ZCCHC9, ZWINT, DYNLT1, ANO10, SYK, SNX30, PHF19, PTPA, IFIT1B, ADGRG3, MYO7B, CDK4, TAP2, YRDC, MXD1, NUP98, RBKS, GPR108
Column: mmc4.xlsx-Module_gene_list-V49

Genes (103): FBXO42, GPA33, F5, CD2BP2, BTC, ITGAM, CDC37L1, TOB1, LYPD2, CXCR4, MRPL44, SUGP2, GPAT4, PIGY, UCP2, ATP1B2, TXNDC12, CDC45, MED15, AK2, BTG3, VPS26B, ACAA2, NCAPD3, ARMC7, ASF1A, VPS51, ARPP19, PPARG, SURF1, STK36, EDC4, TESPA1, PIP4K2A, UBASH3A, AIF1L, TLR4, FAM124B, ATP11B, PTGES2, MDFIC, CTDSP2, DPEP3, LHFPL2, LRRK2, CD3G, TMC8, CSF3R, AMD1, NCOA6, SNRPF, GP6, ADAM8, PAQR6, MAPKAP1, LSS, MYL4, GDPD3, ULK1, TAB2, CD96, PPP2R5D, BTBD3, CHCHD6, SURF4, NOX4, PARVB, JARID2, BRD8, MYO1D, TPRG1L, OR9A4, ENDOG, PSG9, MRPS18A, FXR2, KPNA3, FPR1, CASP6, ASB7, ZNF106, PARN, C1orf162, NOP58, PDLIM5, CMTM1, EFNA1, FXYD6, MPHOSPH10, TLE5, SECTM1, ORMDL1, LILRB1, PLSCR1, RSPH3, WDR41, SRD5A3, PTAFR, BSDC1, MLLT10, EPN2, PKNOX1, PAPPA2
Column: mmc4.xlsx-Module_gene_list-V50

Genes (102): GRINA, AIG1, WDR20, INTS15, VPS41, CD1D, ELP4, ZNF277, CYB561D1, LSM6, BCL2L2, ATP6V0D1, SIRPB1, ST6GALNAC1, STEAP4, ZWILCH, USP6, M6PR, TM9SF2, CMTM2, AIMP2, EMC6, LONRF1, MID2, PLEKHM1, C1orf174, PDZK1IP1, CCDC186, GPHRB, SNURF, ODF2, EDEM1, HMGB2, MAP2K6, TBC1D25, FMNL2, COL25A1, PIK3R2, PINK1, HLA-DOB, MYBPC3, ELOVL5, HMBOX1, UPP1, SNW1, ACTR3B, TRIM56, TACSTD2, PARP9, FCGR2A, SELE, CMBL, GPR19, ZFTRAF1, XPNPEP1, DAP3, RNPC3, RALGAPA2, ORC6, MT1F, GZMM, EXOC8, CUBN, MAPK13, MANSC1, C17orf67, SOCS4, LRRC14, ZNF135, ERI3, NOPCHAP1, DKK3, RPAP3, POP5, CNOT4, DERL1, PUM1, MGLL, PHOSPHO1, MYL5, DBI, ZNF93, EIF3G, ZBTB4, ANKRD55, C1orf74, MEP1A, ANGEL2, HYDIN, PLXDC2, EHD1, EVI2A, TFDP1, ITGA3, JTB, CENPW, MLLT6, PAF1, CALHM2, SREBF2, TAF6L, TMEM59
Column: mmc4.xlsx-Module_gene_list-V51

Genes (103): CCR9, SSR1, TMEM14B, CNOT6, NET1, SLC38A1, SPATA2, EIF4EBP2, PPP2R3C, PMP22, GABRE, FGF13, ATG10, THUMPD2, FANCD2, WDR13, RPA4, CTSE, SNRPB2, AGPS, TAOK1, BYSL, RRP15, COTL1, FUT2, LPIN2, FLI1, TRIM25, MTCP1, LLGL1, DPY19L1, SFMBT1, CCDC12, DMXL1, TGFBR2, CABP5, C19orf12, MYCT1, HINT2, FOXM1, CNN2, TOX, PBK, CRBN, TLR7, LSMEM1, TGM2, ALPL, NIBAN2, STRN3, CEP76, PTTG2, TLR1, TMCC2, MXRA7, ARHGAP18, HNRNPUL1, PTPRK, SLC15A3, NCDN, GZMH, OXNAD1, TMEM144, GPD2, TACC3, CPVL, DCAF16, EMP1, GADD45GIP1, NDUFV2, GPER1, CFLAR, ALOX5, MAK16, ZNF417, CIAO1, BTN3A2, SLC35B1, RAB3GAP1, ASCC3, RUNDC1, CAMKV, TLR2, FPR3, PES1, ATP2C1, ZCCHC14, CSNK2A3, MAPK14, ATF6B, ZNF484, ATF4, NIT1, P2RY12, GATA1, CHAF1A, CALCOCO1, CYTH2, SCNN1A, CDC42EP3, SETD1B, CD320, SLC10A2
Column: mmc4.xlsx-Module_gene_list-V52

Genes (96): AHSA1, CHAF1B, SELENOM, ZMYND12, RAMP1, EGLN1, MVB12A, CENPK, NREP, PRR12, EWSR1, USP30, TFPI, CNTNAP1, GGT1, HIPK2, CDADC1, POLL, PID1, MAPK1, GPR15, PSME3IP1, PTAFR, CCM2, TRIM43, PPP2R3A, MRPL11, LY6G6D, GGT5, CD163, SVIL, METTL25, LY96, UBTD2, PFKFB3, ARHGAP30, SURF2, SIMC1, POFUT2, INPP4A, RPF1, MAP3K12, NADSYN1, PPM1G, COL18A1, CD4, CDC42BPA, CD19, INIP, HACD3, DCAF1, ZRANB2, ATAD3A, BCL2L1, KIR2DL5A, TRIM38, H2AC21, TMEM255A, TCIRG1, ADAMTS1, DEPDC1B, SLC27A5, ADGRF5, MAP2K1, GINS2, DPCD, SLC2A6, HRAS, MED15, ITPRIP, JMJD4, PAFAH1B1, TTC3, ZNF280D, HERC3, ZNF420, CD200, RAB33B, ZNF324, NRXN3, PURB, KLHL20, GTF2H4, FAM156A, MUTYH, HACL2, TIGIT, PPP2CA, CLEC10A, VARS1, GBP4, JUND, BAX, SLX1B, UTP3, KPNB1
Column: mmc4.xlsx-Module_gene_list-V53

Genes (94): ZNF329, RAB11A, RIOX2, HLA-DMA, ADRM1, PIP4K2B, COPG2, PTPN1, ZNF721, MRPS22, CLMB, STAT5B, LYSMD3, BLOC1S1, SLC37A3, MOSPD2, MIF4GD, CARD9, ST8SIA5, KBTBD7, TM2D1, NIPAL3, GPATCH2L, ABCC3, HEG1, KIFC1, HCK, ATP1B1, MICAL2, MRPL22, THAP12, UVRAG, ZNF28, HCCS, ATE1, ING3, ALS2, HLA-DRA, CASP4, PGPEP1, CCDC51, MEF2D, ETV7, TRAPPC9, COX14, ANKRD22, GABBR1, SNX4, RPL9, F13A1, IDUA, ADAT3, BCL6, POLR3E, NPC2, AICDA, RRP7A, RCN3, TRIB1, SLC38A5, PRDX2, PER2, NHERF1, SMN1, NACA, CCDC174, TRAF3, SNCB, MX2, IK, GZMK, OTULIN, NME1-NME2, ARSB, PELI2, GCNT4, GINS1, HK1, ZNF554, INPP5B, SMAD3, TXNRD1, ZNF480, NEK1, GPC2, ZNF428, SNRPA1, RMND1, ARHGAP24, PAFAH1B2, BST1, ARHGEF10, TNFRSF10B, ZNF608
Column: mmc4.xlsx-Module_gene_list-V54

Genes (95): OR2T8, AGTPBP1, FUT7, SEC31A, FADS1, RPS28, CD248, CAMK1D, ENPP4, ATP5ME, DDX3X, SULF2, BLMH, TENT5A, HPSE, PRKDC, SAT1, SIRAL1, RPL32, DDX50, CPSF4, CDC16, LMO4, KHNYN, RPS6KA2, TCAIM, APPL1, EVI5L, RAB5IF, MSS51, TAX1BP1, RBM39, PPID, MED14, FSD1, DNAAF11, SLC26A8, KLF13, NEO1, CCNC, PDCL3, THOC2, KCNK12, CPNE1, ABHD18, LPAR1, PDLIM1, RHAG, SLC67A2, TREM2, PIGK, FYRD1, PSMB9, MTHFS, HOOK3, SLC35E3, CSTF3, CCR2, HLTF, NPIPA1, SMPD3, CNPPD1, DAXX, HAX1, ITM2A, DENR, VASP, RPA1, BROX, HPCAL1, SUGP2, PPIL2, CCDC88B, ARSA, TULP1, FRYL, PLXND1, NSF, GINS4, TMEM254, ANGPTL6, SFTPD, PIGT, DCPS, AK7, SERF2, TLR4, PLXDC1, EDNRB, DIP2A, ATP9A, FER, SLC4A1AP, DAPP1, HLA-DMB
Column: mmc4.xlsx-Module_gene_list-V55

Genes (84): MPST, SDHA, ADA2, SNRNP70, ABHD5, SLC25A47, NUP155, ORAI1, COMMD8, DGKB, PANX1, LYN, TDRD10, INTS9, SRD5A3, USP10, ZKSCAN7, CDK5RAP2, ZFP36L1, MPP1, HEY1, MIDN, MRTFA, TGOLN2, TMBIM6, PPP1R10, MED20, LRRC56, UPF3A, BOD1L1, RBMS1, CDRT4, RUNDC3A, SIRPA, DNM1L, TXNDC15, EIF5B, SSBP2, SIKE1, CD247, PCNX4, SUSD1, SEMA4G, PRKAG1, HYAL2, P3H3, PLEK, IGF2BP2, NT5DC2, CLK2, RAPSN, CSE1L, GJC1, GJB6, ZNHIT2, GALNT3, FAM110A, N4BP2L1, COA8, GLT1D1, CPT1B, H2AC6, SLC35C1, NDRG3, VPS53, KCTD12, PPWD1, TMED7, GPSM2, PSME4, SGPL1, NSD3, PBX4, NCAPD3, CD302, GALT, CCSER2, DENND1B, GUCY1A1, ICOS, COG2, MSH3, CDK14, ENO3
Column: mmc4.xlsx-Module_gene_list-V56

Genes (88): PTDSS1, BPNT2, IPO8, ACOT13, ATP6V1G2, RPL5, NDUFAF7, PBRM1, MRPL45, TMEM41A, XKRX, ACVR1B, GAL3ST4, ZNF768, ZNF680, RPLP0, ECRG4, TAOK2, ZMYND15, TVP23B, GOLGA2, SLC41A2, TRMT10C, TRIM58, PUSL1, TOE1, CSNK2A1, NCKIPSD, RNF11, LHCGR, PCMTD1, CRY1, CORO6, RAPGEF1, SYAP1, SLCO3A1, TM2D2, AKIP1, ADNP2, CIT, RGL4, CXCR2, SHLD2, LIME1, NCKAP5L, DENND5A, MGME1, EXT2, B4GALT6, TUFM, CDK4, GPR171, SAP130, SLC15A3, RNLS, VAMP1, MRE11, SH3BP5, VWA8, ASB7, ATXN1, TNFAIP2, TFAP4, TREM1, ZSCAN16, KIAA0408, MTRR, SQSTM1, LIMS2, TATDN3, KCTD13, BMP2K, SOCS4, SDCCAG8, POLD3, CENPL, UBE2C, ATP1B1, CYYR1, PGRMC1, SLC27A6, BST2, SCGB3A2, EIF6, PTAFR, PRAF2, AKAP13, ANAPC10
Column: mmc4.xlsx-Module_gene_list-V57

Genes (91): CCDC71, USP34, C19orf25, CATSPER2, ASXL2, RPS25, RIN2, AQP9, RB1, ATP1B1, GIPC1, PPP1R1C, WRNIP1, ANKRD17, PCDHB8, FBXL4, CWC15, PUS1, PHF14, CA11, MEIS1, ATP5IF1, GCNT2, ZBED4, KLF5, RPL12, MCTP1, ICAM4, TMEM39A, NVL, AP1G1, F2RL1, DROSHA, VEZF1, PSMB8, GTSE1, SLC20A1, DECR2, EBNA1BP2, C6orf136, AKT1, TET2, FOXC2, IL32, SNRNP35, RDX, ITM2B, HNRNPA2B1, NUDT16L1, XAB2, AKT1S1, MSMO1, C1orf115, RASSF4, OPN3, INPP5E, MTG2, MCM9, ELOVL1, ALKBH5, LGALS3, SOFU1, RNF41, CASP9, DNASE1L1, FOXRED2, SPOCK2, PAAF1, AGPAT3, CASP1, TMEM255A, UVRAG, FCGBP, SKP1, FARSB, CDC20, BBOF1, IRAK4, DHRS12, RBMS1, ATP2C2, ENTPD1, ZNF493, LST1, CLASP1, TLR8, GPX7, MAPK14, SMIM12, MRPS31, P2RY6
Column: mmc4.xlsx-Module_gene_list-V58

Genes (84): LAMP2, KIF5B, ABHD10, MAN2B1, TMX1, IL10, PHF14, TARP, HLA-G, MYD88, GPATCH1, UPF3B, MAP4, SUGT1, PADI4, ZNF696, SRI, INTS4, ST14, SMAP2, CNOT8, MAF1, PPM1A, TCF25, PRMT2, MAPK8IP1, PRCP, PEBP1, OTULINL, DAB2, TARDBP, NFRKB, MFN1, PPM1B, STIM2, UBTF, NMI, DCAF13, RTN1, IFNGR1, FCER1A, TBC1D13, LBR, MELK, KLHL15, DAD1, RAB3GAP2, FGF6, VPS33A, MIDEAS, EIF2B5, BPTF, CD300LF, TRAK1, SMARCB1, SF3A2, UNC119, FBP1, SLC25A36, FBXO28, OBSCN, NRP1, PPP6R1, TCERG1, ATP6V0A1, CDC42EP1, C9orf40, SAAL1, ENO2, EIF2S3, PPM1F, EPB42, TCTN3, GUCD1, ZNF689, PIGP, TUBB4B, SLC9D1, NT5E, EHMT1, C15orf40, DEFA4, NRCAM, IBTK
Column: mmc4.xlsx-Module_gene_list-V59

Genes (79): ADHFE1, RRAGC, PHAF1, TCP11L1, DENND4C, DTYMK, COMMD3, ODF2L, SPNS1, S1PR3, FAM234A, TNFSF13, ZCCHC7, SEC14L4, DLL1, GGT1, ZNF45, TSLIG3C, ALG9, PPP1R14B, CKAP4, SLC27A3, ATAT1, CRELD2, ANXA4, IFNGR2, PRRC2C, ORC1, VPS18, ZC3HC1, PIGX, CCDC85B, USP48, SESN1, CRACDL, PF4V1, CGGBP1, ABTB1, LYPLA1, FPGT, DEFA1, GSTM4, EEF1AKMT1, LZTR1, RNF180, TRIM10, SLC8B1, MAGEE1, AHSP, GOPC, SIAE, RAB7A, CD3D, KAT2A, TM9SF4, UFL1, CABIN1, ABCC3, INO80B, TBL3, PALB2, PHB1, ERMARD, ZNF347, RPS21, C9orf78, PTPRE, CCNT2, TP53BP1, SRPK2, GIMAP7, HSPD1, PACSIN1, TPK1, NUP98, INPP5D, CTNNBL1, H3C12, PDPN
Column: mmc4.xlsx-Module_gene_list-V60

Genes (85): NOS3, PCED1A, HK1, THRB, LUC7L2, HEATR6, CRCP, CAMKMT, PUS7, MAP3K14, SAMD14, IRF1, MLH3, CLDN15, SPDYE1, BCCIP, CALCOCO2, COX4I1, CD3E, NFX1, SCAND1, NSD2, SRI, ARL4A, TIMM23, ZBTB24, KIF3C, ITK, MED12, SMU1, MANF, ACTR8, ZBTB44, CD1D, P2RY13, NAGLU, ANAPC13, JAG1, TCF3, CCR3, PRR3, TBX1, SERTAD2, MLLT1, PFKFB4, PGBD3, SLCO2B1, B4GALT3, POLE2, HSPA1B, KARS1, MCL1, KLK10, MSI2, TIMP2, PDK1, BCLAF1, DHX32, ME2, IMP4, SLC35A3, DENND1B, TRIM8, NUCLEOLIN, ITGB1, FAM151B, ATG5, CTPS2, PSD4, TFG, CRB2, GCC2, TTLL12, SON, PCDHB4, SMAD5, RABGEF1, FAM117A, C6orf47, PPM1G, HEBP2, LSM3, RBM41, SUMO4, STMN1
Column: mmc4.xlsx-Module_gene_list-V61

Genes (77): SCARB2, TGFBRAP1, ITGAX, IL1B, TYW1, FBXL3, RPE, ARMC12, SCPEP1, CLDN8, ATG2A, PHYKPL, SLC6A9, ARID3B, EXOSC5, ZNF10, ATXN2L, UBE2J2, SLC22A23, PUS7L, NCOR2, LFNG, ATP8A1, ALDH4A1, MCM5, CRAMP1, FPR2, RAD51C, TRADD, ZKSCAN5, RIT1, SIRT4, FLYWCH1, TICAM1, SLC46A3, AIFM1, UBE2S, ABRACL, NEK6, RFX5, FAU, NME4, INSR, RENBP, TBCB, PLSCR3, MTERF3, RBM47, SLC24A3, NAPG, CARM1, POMT1, SLAMF6, CD3G, ARMCX6, HSPA6, ZNF22, ZNF133, DORIP1, CHMP1A, ORC2, CREB1, SLC7A7, SLC3A2, RTCA, ACBD4, DHRS7, DCAF5, QKI, XBP1, SEC13, DCN, CLC, ALG3, CSF2RA, SLC26A8, P2RY6
Column: mmc4.xlsx-Module_gene_list-V62

Genes (76): TMED2, THOP1, CLDN5, DFFA, ABCA12, CDC50B, ZFX, SZT2, EPAS1, SLC24A4, SLC25A24, MED4, BICD2, H2AX, PNPO, BMP1, KANK1, DNAJC7, DNAH17, AGTRAP, GLIPR2, CEACAM21, DCAF8, ZNF154, PTGER4, DSCC1, ETF1, NDUFA8, ADA2, TMEM259, CXXC1, SLC7A7, POC5, NSDHL, THNSL2, ADAM9, ETHE1, MTF2, KIF13B, RBM48, SLC26A11, CWC27, PAPSS1, HARS2, NIPSNAP1, LRRTM4, BRD4, SRSF8, CCDC90B, ANK1, ZNF32, STK26, PSIP1, SMPD4, MAX, TSPAN3, GMIP, MPI, FGL1, UQCR11, SEC11C, TMEM236, TMEM234, SLA2, CNR2, ZNF326, P4HB, NRP1, PHF20L1, PARP15, MOB3C, SCNM1, ABHD17B, NT5C3B, TPR, C5AR1
Column: mmc4.xlsx-Module_gene_list-V63

Genes (77): RNF125, TMEM65, ARHGAP12, CTSG, RNF126, LRRC20, POLR3K, HRH4, MCM3AP, NCF4, ABCC5, RP2, SLC18B1, ADGRE2, SLFN13, KLRK1, RRAGA, CTSO, SERTAD1, CARD19, YBEY, SRRT, STUB1, RBM38, MKRN1, RPL22, FHL2, PMS1, COX6C, TTC31, ZNF227, CTC1, ATG7, KCNJ10, ECE1, ACP1, NOMO1, RAB4B, NMNAT1, FAAH, HDGF, CLUH, CRIM1, ZDHHC23, OXA1L, DNAJC25, MUC20, SMIM11, NGDN, PNMA1, EHD4, MRPS18C, NRP2, ZNF611, PHC3, CCND1, CDO1, CNOT1, MACF1, ALG1, ARMC10, PDXP, AMPD3, FGFR1OP2, ZNF174, KLHL34, UNKL, GOLGA8A, LGALSL, SMC2, SECTM1, SEMA4A, VARS2, SRSF1, FYTTD1, TMEM121B, JAML
Column: mmc4.xlsx-Module_gene_list-V64

Genes (77): DRG2, ANAPC5, CDK11B, ANKRD27, NDEL1, TAF13, STK17B, ST7, GATB, ZNF500, BSCL2, ZNF524, GPX4, EDA, ADAM23, CCN2, ZBED8L, AHNAK, HMBS, PLEC, MCM3, HOXA5, CXCR2, RRP1B, ZFP91, TBCC, PNPLA8, ATAD5, PPP2R2D, ZNF184, DEGS1, NMT1, SETDB2, PRRT2, IL6R, RSPH10B, CDC25C, GRAP2, MCCC1, ZBTB18, KIF23, CUL2, TYW3, HLA-DMB, RNF122, BKGD, OARD1, ANAPC2, PRKAG2, CPAP, BTBD1, CLDN23, SLC17A5, POLA2, RNF19A, FEZ2, ACTR6, GET3, CDK5R1, RDH5, TENT5C, SGPP1, NMBR, FMO5, VTA1, SNX8, GFPT1, CLOCK, TCL1A, EIF2AK1, RASSF4, STX6, STX2, CXCL16, CFAP36, NAP1L1, TRIM9
Column: mmc4.xlsx-Module_gene_list-V65

Genes (76): OCIAD1, DYNLL2, ABCF1, CCNB1IP1, MSR1, DENND2C, ZNF784, E2F2, PPIG, P4HA1, FYN, GPATCH3, SOCS5, NUDT4B, PRRG4, RAB31, FBXL19, KLF12, NCAM2, P2RY13, MRPL13, PDZD4, PWWP2A, SAXO6, ANO8, MIA2, COPA, PDPK1, ZNF7, ARL4A, CDC50A, RFC5, ITPRIPL1, RBL1, PTPRO, SLC25A11, BET1L, TIMM21, WSB1, IDE, EIF2AK3, PLD3, PLGRKT, NAIF1, C1RL, PRPF31, RAVER1, UGP2, ZNF189, TBC1D3C, SULT1A1, TAF1C, ABCF2, CENPH, SLC31A2, MTURN, FAM241A, AKR1A1, CSNK1G1, PFDN5, HRH2, CLIP1, C3AR1, BRWD1, LRFN3, ZBTB39, UFC1, TRIM69, DDX18, RPS6KA1, ASGR1, SACM1L, GLUD1, LGALS4, EFEMP2, KCNJ4
Column: mmc4.xlsx-Module_gene_list-V66

Genes (80): NPRL3, CRIM1, LARP4B, SLCO1A2, SLC7A11, ZNF79, ATXN7L3, BMF, PGM2, REPS1, GPAA1, SMTN, NUP37, FAM76B, PTPN13, LYST, RFX3, CSNK1E, PRKRIP1, ITGAX, EAF1, LIN7C, LEPROT, RNF187, MYNN, TSPOAP1, ASGR2, STAM2, SDHD, GRM5, ATG9A, ARL16, MRPL49, EDARADD, GMPPB, ACER3, RNF149, KLHDC2, ZC3HAV1, REV3L, HNMT, EFTUD2, ADCK1, ADIPOR2, DRC7, RPRD1A, RNFT2, CDT1, TSR2, CNTROB, CDK10, GANAB, CEP162, PURA, ACO2, FBXO44, RNF123, EIF3J, PGLS, FAM120A, RPL9, ESCO1, TLR2, GALNT10, THAP7, MGST1, SIAH1, CSF2RA, MRPL40, UGDH, RSF1, NUP205, CHM, FBXL5, NAPB, TRIM37, DUSP12, HLA-DQA1, KRT75, SLC27A3
Column: mmc4.xlsx-Module_gene_list-V67

Genes (78): CD9, ZNF830, CD47, ZFP69, MEF2C, NXT1, LIN54, HACD1, ITPKB, TBCEL, ACBD3, HIC2, CBFA2T3, F8, KAT5, TMEM154, LEMD2, PLB1, RNF8, INF2, DNM2, CLINT1, TIE1, NLGN3, STK11, PHLPP1, POMT2, COG4, TTC8, MT1M, SUN1, PPP1R18, HSPH1, CD163, SQOR, CRLF3, SLC39A11, TTLL3, CCDC34, MFSD1, TMPRSS9, MEOX1, THAP6, FBXO3, ICE1, OPTN, ZNF772, ZFPM1, TM4SF20, FAM177A1, CHMP2B, GPR137B, MAPKBP1, AVP, CA4, SELENOW, MPC1, KPNA5, DARS2, GTPBP3, TNFRSF10C, KIF20B, SRRM1, TTC13, GPR157, RFC3, BOD1, ALKBH8, GZF1, MAP1LC3A, CXCR4, MRPL50, TSPAN33, NAXE, COMMD1, RFX1, DYRK4, IFNGR2
Column: mmc4.xlsx-Module_gene_list-V68

Genes (73): DHTKD1, GLRX2, NINJ2, CAMK2N1, RNF135, PNPLA6, ZNF93, PGM5, DICER1, OGDH, EGF, NDN, SLC39A10, DYRK1B, MEX3C, FAM3A, TOPBP1, NAT1, STAM, LDLR, CZIB, GABARAPL2, MYCBP2, GOT2, RBM18, DCAF6, RASSF7, RPL34, CBX5, ZNF174, ABTB2, TIGIT, SMC4, TUBD1, FIRRM, B3GALNT1, NEU1, PTEN, SNX11, FMO2, BSG, APIP, HMGCS1, ADAM9, PNO1, LRP1, CCNF, WBP4, RIN2, TNFRSF12A, IL5RA, MMGT1, CDAN1, UBXN2A, NUP214, BRPF3, PM20D2, DDX21, IER2, SLC3A2, STT3B, CATIP, DHX57, RPL7, CEP131, RING1, MEAF6, OGN, OLR1, SLC16A5, TERF1, SYK, WAC
Column: mmc4.xlsx-Module_gene_list-V69

Genes (72): TNFRSF1A, ZMYM6, SYNPO2, PLXNA3, FYN, PRPF39, FIZ1, SRXN1, HBP1, NRROS, CD274, PHAX, GRN, CHD1, ECI1, CLEC16A, CTDSPL2, PBK, CASP7, CMTM5, CCDC106, ZNF442, LRR1, CACUL1, NONO, CADM4, RPS20, USP16, FAM156A, ALDH3B1, IL6ST, SPATC1L, LY86, PLAGL2, SLFN12, SUGCT, METTL4, RTN3, DNAAF5, KIF15, VKORC1, INPP4A, GAS7, GEMIN4, ZNF653, CLEC4F, TRPM7, GLOD4, DCAF12, ARHGAP26, ARHGEF12, ATMIN, DDX51, USP25, IRAG1, GGT7, VPS45, MEF2A, DAPK1, CMTM2, KCNA3, FLYWCH1, JAM2, ABCA6, RNF145, LANCL2, ASMTL, NFATC3, OR2T35, SETD5, BAZ2B, CKLF
Column: mmc4.xlsx-Module_gene_list-V70

Genes (72): ACE, CDH9, EIF1AX, JAM3, AGER, AK2, RHPN1, SAP30, DOLK, SPP1, TLR1, ZSCAN2, VWCE, SDC2, DCUN1D5, KLC2, RFLNB, RBM4, GFUS, UBTD1, ZDHHC7, ATRAID, C1orf162, CAB39L, STK25, RER1, ZZEF1, ASL, MARS2, SYT11, TLR4, MDM2, RGS12, TRIM39, RAB5A, RPLP2, PEX13, OGFOD1, ERLIN1, HSP90B1, DNMT3A, SNTB1, SPAG1, LILRA5, BCL10, SECISBP2, FBXO34, ASB6, PCCB, FBXO22, RAP2A, ZDHHC5, SSRP1, RTL10, GRHPR, DCAF6, BORA, RIN3, WDCP, TRMT13, REEP6, SPG11, TDP2, ZNF658, PRKAR2B, CEBPB, PLXNB2, WDR83OS, NT5M, ALAS1, CLN3, ZSCAN5A
Column: mmc4.xlsx-Module_gene_list-V71

Genes (66): MORC3, MAP7D1, SNX6, FOXM1, NTHL1, BOLA1, ZNF207, BCAP31, ZNF335, HBG2, ZNF35, ZCCHC8, LMBRD1, ELP6, CCDC43, ZNF407, SDF4, TRMT1, DCAF7, TMTC2, LRRC41, CACNG6, ICA1L, ABLIM3, MASTL, MTFP1, DYNLT3, CLASP2, PTPRC, LILRB3, POLR1C, TSPAN32, GTF2F1, TRAM1, PPP1R16A, CTSA, RRAGD, MAD1L1, NIN, LILRA3, GLT1D1, SETMAR, POLR2C, FMNL1, TSHZ3, SMARCA4, KMT2C, RELT, PILRB, CASP9, ENPP7, FBXO4, SLAMF8, UXT, WSB2, NAP1L2, JAG1, PDE9A, FICD, IFNLR1, SLCO2B1, IRF2BP1, RPL27, SBNO2, PDCD11, ADCK5
Column: mmc4.xlsx-Module_gene_list-V72

Genes (70): TMEM175, USP7, BECN1, SPEN, MAP3K2, UCP3, FBXO5, CDC25B, HLA-DOA, TNFSF4, CDC42, HNRNPH2, DCTN2, NF1, HLA-DMA, CHAC2, NBPF10, PRSS21, PDE4D, GOLGA7B, UBE2M, TBC1D10C, CDK5RAP1, ATP6V0B, LILRB2, PHACTR2, PFKM, GOLPH3L, RNF44, HSPA14, ARL2BP, EXOC1, MC3R, ACCS, EI24, ALKBH3, NFU1, SKA1, KRT80, ATP5IF1, PKD1, MSL3, ANKRD40, EIF4E2, TXNL1, UHRF2, AMACR, HOXB6, SRPK1, TDG, RALGPS2, STRAP, ABCA1, LSP1, DGLUCY, KLHL17, TESC, ANAPC4, ABI2, HPS3, SLBP, NAP1L1, CEP120, SPA17, SOS1, ANKRD13D, LIN7A, SLC7A11, PDLIM7, NDUFS8
Column: mmc4.xlsx-Module_gene_list-V73

Genes (67): RMND5B, NBPF9, RAB11FIP3, MTCL2, MRPL27, IPCEF1, STK24, CHIC2, SUMO2, C11orf68, HDAC2, SPPL2B, PDCD5, TOMM70, TMEM62, HNRNPLL, GPER1, ZNF439, LILRB1, STAG1, TEX261, HLA-DOB, PHLDB2, PLEKHB2, DENND6A, SPAST, PTBP3, C3orf18, ACTR5, F2RL3, CRTC2, OSBPL9, DUSP4, SCFD2, BMP2K, PPP4C, GAB2, KLHL27, TNFRSF18, SMIM7, CASP8AP2, NME3, ESF1, NCF4, PKIG, PTAFR, CCND2, ZNF333, STEAP4, TM7SF2, RNF111, RPLP0, MIS12, BTLA, FANCD2, ACY3, ERGIC1, CADM1, JAM3, TBCCD1, NDFIP1, FAM135B, RSBN1, SAR1B, UBE2O, UQCRQ, ADAM9
Column: mmc4.xlsx-Module_gene_list-V74

Genes (63): GLO1, STN1, SERINC5, RABGGTB, TECPR2, CLEC7A, RAB27A, ASTN1, RTN3, ZNF195, TLR8, GMNN, KDM1A, SPNS1, GLT8D1, CHTF8, ZNF223, CH25H, RBM7, ARHGDIA, MTMR9, CYP2E1, ZMYM2, FAF1, ABHD12, TAS2R10, SPAST, IL13RA1, GABPB2, EML3, ST3GAL4, PLEKHG2, MBNL2, CYB5B, MANBA, ABCA6, GNAZ, NTAN1, ZNF766, GPHRB, NCOA2, ARMC1, FASTKD5, SLC5A3, CLIP1, HLA-DMA, DDAH2, EGLN2, SLC25A6, BLVRB, RAB5C, TICAM2, BRD10, SRP54, SLC1A4, RELB, KRAS, PRXL2A, ABCF2, PJA1, POLG2, VCF1, PIK3R1
Column: mmc4.xlsx-Module_gene_list-V75

Genes (61): NUCB2, NBEA, FLCN, LNX2, KRCC1, PDK3, FAM91A1, INTS2, ARID2, HLA-DPA1, PPP1R3E, QPCT, DDHD2, DNMT3A, GORASP2, BCAP29, ADAP1, ZMAT4, ZNF692, DDX56, DCAKD, TLE5, LSM1, SHMT2, RAB6A, FSTL1, VSIG8, SERTAD3, LRP2BP, DOLPP1, ZNF580, GCA, CACHD1, LYVE1, PPP2R2A, CDKN2AIP, TM9SF1, TOP2A, STARD3, CCND3, ETFA, CCR4, SIRPD, GOLM2, P2RX1, ETFDH, FKBP3, NT5DC1, RPS12, UBAC1, ST8SIA4, MSR1, FXYD1, RNF10, MOGAT2, SYVN1, FBXW9, BRCA1, MRPL14, BRIP1, BAZ1A
Column: mmc4.xlsx-Module_gene_list-V76

Paper: PMC11381778 (part 4 of 6)
